Paper: PMC11317229
Gene lists read by software from the paper's tables and supplementary files (Rummagene). Names were converted to human gene symbols, whatever the organism studied; row order is not kept.

Column: dddt-18-3523.nxml-Table_1-Symbol
Genes (38): RXRA, TBK1, ERBB2, PIM3, ADORA1, NOS2, CD274, PARP2, JAK2, MELK, PIM2, FAP, POR, CA2, AURKA, MCHR1, CCNE1, TNF, LSS, MMP9, MC1R, OPRM1, CHEK2, PKN1, PBK, CA1, HTR6, NOS3, PTGS2, DPP9, BIRC2, PRKCQ, TYK2, NR1D1, IFNG, MAOA, PIK3CG, BTK

Column: dddt-18-3523.nxml-Table_3-Target_Name
Genes (6): NOS3, JAK2, RXRA, CCNE1, PKN1, ERBB2
